Paper: PMC7417525
Source: Rummagene, which extracts columns of genes from supplementary tables. Genes are given as human symbols even where the study used another organism, and not in the table's order.

Column: 41398_2020_910_MOESM2_ESM.docx-0-Gene_Symbol
Caption: collection of data and on the variables measured can be found in Supplementary material **2**  Supplement 2
Genes (36): ANK3, BDNF, CHRNA5, COMT, CPEB1, CRHR1, CRP, CSMD1, DBH, DISC1, DRD2, FAAH, FKBP5, GALR1, GLP1R, HDC, HNMT, HRH1, HRH2, HRH3, HRH4, NFKBIA, NPS, NPY, NRCAM, NTRK2, NTSR1, OXTR, PCLO, RORA, SCLT1, SERPINA6, SLC6A15, TLL1, TPH2, WWC1
